Source: Rummagene, which extracts columns of genes from supplementary tables. Genes are given as human symbols even where the study used another organism, and not in the table's order.

Genes (18): AAK1, AATF, ABCC5, ABLIM3, ACAP2, ACIN1, ACSL4, ACTA1, ACTB, ADAM17, ADAM9, ADAR, ADD3, AFF4, AFTPH, AGAP3, AGFG1, AHNAK
Column: ADVS-11-2304690-s001.pdf-1-Gene

Genes (22): AKAP11, AKAP13, AKAP17A, AKR7A2, ALDOA, ALKBH5, ALS2, AMPD2, ANKLE2, ANO8, ANP32B, APOBR, ARFGAP1, ARFGEF1, ARFGEF2, ARHGAP10, ARHGAP12, ARHGAP17, ARHGAP21, ARHGAP25, ARHGAP31, PALM2AKAP2
Column: ADVS-11-2304690-s001.pdf-262-AIM1

Genes (21): ARHGAP4, ARHGAP5, ARHGAP9, ARHGDIB, ARHGEF11, ARHGEF2, ARPC1B, ARPP19, ASAP1, ATG13, ATL1, ATN1, ATP2B1, ATXN2L, AVL9, BAG3, BAG6, BAP1, BASP1, BAZ1A, BCKDK
Column: ADVS-11-2304690-s001.pdf-553-ARHGAP4

Genes (18): BCL2L12, BCLAF1, BET1L, BICRA, BIN2, BIRC6, BMP2K, BRAF, BRD4, BRF1, BRSK2, BTK, BUD13, C16orf54, C2CD2L, C2CD5, C5AR1, CAAP1
Column: ADVS-11-2304690-s001.pdf-844-BCL2L12

Genes (24): CALU, CAMKK2, CAMSAP1, CAPG, CARD9, CARHSP1, CASS4, CBX1, CCAR1, CCAR2, CCDC6, CCDC61, CCDC86, CCDC88A, CCDC88B, CCNK, CCNL1, CD2AP, CD2BP2, CD44, CD5, CDC42BPB, CDK11B, CDK12
Column: ADVS-11-2304690-s001.pdf-1136-CALU

Genes (25): CDK12, CDK13, CDK14, CDK7, CDK9, CEBPB, CENPE, CETN2, CHAMP1, CHCHD3, CHD4, CHD8, CHORDC1, CHPF2, CLASP2, CLASRP, CLINT1, CLK4, CLN3, CLNS1A, CLTC, CNNM3, COIL, CPD, CPSF6
Column: ADVS-11-2304690-s001.pdf-1426-CDK12

Genes (25): CREB1, CRELD2, CRTC2, CRTC3, CSRP1, CSTF3, CTNND1, CUL4B, CYBA, DAXX, DCAF6, DCAKD, DCP1A, DDB2, DDI2, DDX21, DDX23, DDX42, DDX54, DENND4C, DFFA, DGKZ, DHX9, DIDO1, MIA2
Column: ADVS-11-2304690-s001.pdf-1717-CREB1

Genes (26): DIDO1, DKC1, DMXL1, DNAAF1, DNAH1, DNM2, DOCK2, DOCK5, DOCK7, DOCK8, DOP1A, DOP1B, DTNBP1, DTX3L, DYNC1H1, DYNC1LI1, DYRK1B, DYRK2, EBAG9, EEF1B2, EEF1D, EFHD2, EHBP1L1, EIF3B, EIF3CL, EIF4B
Column: ADVS-11-2304690-s001.pdf-2008-DIDO1

Genes (25): EIF4B, EIF4EBP1, EIF4G1, EIF4G3, EIF5, EIF5B, ELF1, ELF4, EML4, ENGASE, EPB41L1, EPB41L2, EPB41L3, EPN2, EPS15L1, ERC1, ERCC5, ERLIN1, ESYT2, ETV5, ETV6, EXOC2, NIBAN1, NIBAN2, PABIR1
Column: ADVS-11-2304690-s001.pdf-2299-EIF4B

Genes (18): FAM193A, FAM219A, FAM76B, FARP1, FBXO4, FCHO2, FERMT3, FGD4, FIP1L1, FKBP15, FLCN, FLI1, FLNA, FMNL1, MIGA2, NIBAN2, SACK1H, TASOR
Column: ADVS-11-2304690-s001.pdf-2590-FAM129B

Genes (27): FNBP4, FNDC3A, FOXK1, FOXK2, G3BP1, GAPDH, GAPVD1, GAS7, GBF1, GDI2, GGA3, GIT1, GIT2, GMIP, GNL1, GOLGA5, GPALPP1, GPATCH8, GPR161, GPRIN3, GRAMD4, GRIPAP1, GTF2I, GTPBP1, HDAC1, HDAC2, HDAC4
Column: ADVS-11-2304690-s001.pdf-2881-FNBP4

Genes (21): ARHGAP45, C19orf38, H1-4, H4C1, HDGFL2, HELZ, HERC1, HLA-A, HMGN1, HNRNPA2B1, HNRNPD, HNRNPH1, HNRNPH2, HNRNPK, HNRNPM, HNRNPU, HP1BP3, HSF1, HSP90AA1, HSPD1, HSPH1
Column: ADVS-11-2304690-s001.pdf-3172-HDGFL2

Genes (22): HTATSF1, ICAM1, IKBKE, ILF3, IMPDH1, IMPDH2, INO80B, INPP5D, INTS3, IRF2BP1, IRF2BP2, IRF2BPL, IRS2, ITGB2, ITPKB, ITSN1, IWS1, JPT1, JUNB, KANSL1, KDM1A, KDM1B
Column: ADVS-11-2304690-s001.pdf-3464-HTATSF1

Genes (21): KDM2A, KHDRBS1, KHNYN, KIAA0513, KIAA0930, KIAA1143, KIAA1328, KIAA1549L, KIDINS220, KIF13B, KIF1B, KIF1C, KLC1, KLC4, KMT2B, KRI1, KTN1, LAP3, LARP1, LARP1B, LASP1
Column: ADVS-11-2304690-s001.pdf-3754-KDM2A

Genes (21): LASP1, LAT, LEMD3, LIG3, LILRB3, LILRB4, LIMA1, LIMK1, LMNA, LRCH1, LRCH3, LRFN5, LRRC47, LRRFIP1, LRRN4, LRWD1, LSM14A, LSP1, LYN, LYST, MACF1
Column: ADVS-11-2304690-s001.pdf-4045-LASP1

Genes (20): MACF1, MAP1S, MAP2K7, MAP3K11, MAP3K2, MAP3K3, MAP4, MAP7, MAP7D1, MAST2, MATR3, MAVS, MCM2, MCRIP2, MECP2, MED1, MED19, MEF2A, MEI1, MEPCE
Column: ADVS-11-2304690-s001.pdf-4336-MACF1

Genes (23): C1orf35, KGD4, MFAP1, MICAL1, MICALL1, MICALL2, MINK1, MIOS, MON1A, MORC2, MPHOSPH10, MPHOSPH8, MRE11, MSL3, MSN, MTA2, MVD, MVP, MYBBP1A, MYCBP2, MYH9, MYO18A, SLC49A3
Column: ADVS-11-2304690-s001.pdf-4627-MFAP1

Genes (21): MYO18A, MYO1E, MYO5A, MYO9B, MYSM1, NAB2, NACA, NAP1L4, NAV1, NCAPG, NCBP1, NCK1, NCKAP5L, NCOR1, NDRG1, NEK9, NELFA, NELFE, NEMF, NES, NUCLEOLIN
Column: ADVS-11-2304690-s001.pdf-4918-MYO18A

Genes (25): NF1, NFRKB, NME1, NOC2L, NOLC1, NOP56, NOP58, NPM1, NR2C2, NSUN2, NUCB1, NUCKS1, NUFIP2, NUP35, NUP88, NUP98, OCIAD1, OPTN, OSBP, OSBPL11, OSBPL3, PABPN1, PACS1, PACS2, PAK2
Column: ADVS-11-2304690-s001.pdf-5209-NF1

Genes (24): PAK2, PAN3, PAPOLA, PARP12, PBDC1, PC, PCBP1, PCF11, PCNT, PCSK1N, PDAP1, PDLIM2, PDLIM5, PDS5A, PDS5B, PEA15, PEX19, PFN1, PGAM1, PGK1, PGRMC1, PGRMC2, PHF2, PHIP
Column: ADVS-11-2304690-s001.pdf-5500-PAK2

Genes (24): PHKB, PHLDB1, PHRF1, PI4K2A, PI4KA, PIK3R5, PITPNM1, PKD2, PKM, PKN1, PLEC, PLEKHM1, PLXDC2, PLXNC1, PML, PNISR, PNN, POLD1, POM121C, POU2F1, PPA2, PPFIA1, PPHLN1, PPIG
Column: ADVS-11-2304690-s001.pdf-5791-PHKB

Genes (22): PLPBP, PPIP5K2, PPP1R10, PPP1R11, PPP1R16A, PPP1R18, PPP1R2, PPP1R2B, PPP1R7, PPP6R1, PPP6R3, PRAG1, PRCC, PRKAB2, PRKAR2A, PRKCD, PRP4K, PRPF38B, PRPSAP2, PRRC2A, PRRC2C, PSD3
Column: ADVS-11-2304690-s001.pdf-6082-PPIP5K2

Genes (21): PSD4, PSEN2, PTPN12, PUM1, PXN, QRICH1, RAB11FIP1, RAB11FIP2, RABEP1, RABGEF1, RALBP1, RALGAPA1, RALGPS2, RANBP2, RANBP3, RAPGEF1, RASAL3, RB1, RBBP6, RBM10, RBM14
Column: ADVS-11-2304690-s001.pdf-6373-PSD4

Genes (23): RBM15, RBM26, RBM27, RBM33, RBM39, RBMX, RCC1, RCOR1, RCSD1, RELL1, REPS1, RETREG3, RFC1, RFTN1, RGCC, RGS19, RIC8A, RMDN3, RNF113A, RNF31, RNF34, RP2, RPL28
Column: ADVS-11-2304690-s001.pdf-6664-RBM15

Genes (22): RPL3L, RPP25, RPRD2, RPS3A, RPS6KA1, RPS6KA3, RPS6KA6, RPS6KC1, RRAGC, RRBP1, RREB1, RRM2, RTN4, RUBCN, S100A9, SAFB, SAMHD1, SASH1, SASH3, SCAF1, SCAF11, SCARF1
Column: ADVS-11-2304690-s001.pdf-6955-RPL3L

Genes (23): SCFD1, SCRIB, SEC16A, SEC61B, SEL1L, SEPTIN7, SERPINF2, SETD2, SF1, SF3A1, SF3B1, SH3BP1, SH3BP2, SH3BP5L, SH3KBP1, SHTN1, SIPA1, SIRT2, SKAP2, SLAIN2, SLC12A6, SLC16A1, SLC20A2
Column: ADVS-11-2304690-s001.pdf-7246-SCFD1

Genes (22): MTCL2, SLC39A7, SLC4A2, SLC4A7, SLC4A8, SLC7A6OS, SLC8A1, SLC9A1, SLTM, SLU7, SMARCA2, SMARCAD1, SMARCC1, SMARCC2, SMC4, SND1, SNIP1, SNTB1, SNTB2, SNW1, SNX9, SON
Column: ADVS-11-2304690-s001.pdf-7537-SLC39A7

Genes (15): SOS1, SP100, SP110, SPAG9, SPDEF, SPEN, SPICE1, SPP1, SPTAN1, SQSTM1, SRC, SRGAP2, SRPK2, SRPRA, SRRM1
Column: ADVS-11-2304690-s001.pdf-7828-SOS1

Genes (21): SRRM2, SRRT, SRSF1, SRSF10, SRSF3, SRSF4, SRSF7, SRSF9, SSB, SSH1, SSH3, SSRP1, ST13, STIM1, STIM2, STOML2, STRIP1, STRN, SUDS3, SUZ12, SYAP1
Column: ADVS-11-2304690-s001.pdf-8410-SRRM2

Genes (23): SYMPK, SYNE1, SYNJ1, SYNRG, TAF12, TAGAP, TANC2, TBC1D1, TBC1D10B, TBC1D22A, TBC1D23, TBC1D25, TBC1D5, TBC1D8, TBC1D9B, TCOF1, TEX2, TFAM, TFEB, TFIP11, TFPT, TGM2, THRAP3
Column: ADVS-11-2304690-s001.pdf-8701-SYMPK

Genes (14): CNOT12, THRAP3, THUMPD1, TIAM1, TJAP1, TLE3, TLK1, TLN1, TMEM130, TMPO, TNIP1, TNRC6B, TNS1, TNS3
Column: ADVS-11-2304690-s001.pdf-8992-THRAP3

Genes (23): TNS3, TOM1, TOMM70, TOP2B, TOPORS, TP53BP1, TPI1, TPR, TPRN, TRA2A, TRA2B, TRAK1, TRAPPC10, TRAPPC9, TRIM25, TRIM28, TRIP12, TRMT1, TTC7B, TUSC2, TWF1, U2AF1L4, UBA1
Column: ADVS-11-2304690-s001.pdf-9283-TNS3

Genes (23): UBA1, UBAP2L, UBE2J1, UBR4, UBR5, UFL1, UNC93B1, USO1, USP14, USP24, USP5, VAMP4, VAT1, VCPIP1, VDAC1, VDAC2, VIM, VIRMA, VPS13D, VPS4A, VPS4B, WAC, WASHC2C
Column: ADVS-11-2304690-s001.pdf-9574-UBA1

Genes (19): WASHC2C, WDFY4, WDR20, WDR33, WDR4, WDR7, WDR74, WNK1, WRNIP1, WTAP, XPC, YJU2, YY1, ZBTB17, ZBTB21, ZC3H13, ZC3H18, ZC3H4, ZC3HAV1
Column: ADVS-11-2304690-s001.pdf-9865-WASHC2C

Genes (17): ZCCHC8, ZDHHC5, ZEB2, ZFC3H1, ZFP36L1, ZFYVE19, ZFYVE26, ZMYND8, ZNF106, ZNF185, ZNF22, ZNF318, ZNF579, ZNF652, ZNF687, ZNF843, ZYX
Column: ADVS-11-2304690-s001.pdf-10156-ZCCHC8

Paper: PMC10870015
